Source: Rummagene, which extracts columns of genes from supplementary tables. Genes are given as human symbols even where the study used another organism, and not in the table's order.

Genes (79): AGRN AGT ALCAM APLNR APP BRD2 CALCR CCK CD274 CD40 CD46 CD6 CD80 CD86 CD99 CDH5 CHDH CRH CRYGC CSF3 EDA EGF EPGN ERBB2 ESAM F11R FN1 GCG GDNF GHRH GRN GUCA1A HCRT HGF IGF1 IL16 IL1A IL4 ITGB2 MIF MPZ NAMPT NCAM1 NGF NMU NPFF NPS NPVF NPY NTS OCLN OSTN OXT PDCD1LG2 PMCH PRL PROS1 PSAP PTH PTN PTPRC PTPRM RNASE2 SCT SELE SEMA3B SEMA3F SPP1 THBS1 THPO TNFRSF8 TNFSF10 TNFSF11 TNFSF15 TRH UCN UTS2 VIP VSIR
Column: develop-152-204350-TableS1.xlsx-ao_mz_interaction_1_receptor-Ligand; develop-152-204350-TableS1.xlsx-ao_ap_interaction_1_receptor-Ligand

Genes (196): ADIPOQ ADM AGRN AGT ALCAM ANGPT1 ANGPT2 ANGPTL2 ANGPTL4 APELA APP AREG ARTN BDNF BTC CADM1 CADM3 CALCA CCK CCL19 CCL20 CCL4 CCL5 CD274 CD40LG CD86 CD99 CDH1 CDH15 CDH2 CDH4 CDH5 CGA CLDN11 CNTN1 CNTN2 COL1A2 COL4A1 COL4A2 COL4A3 COL4A5 COL4A6 COL6A1 COL6A2 COL6A3 COL9A1 COL9A2 COL9A3 COMP CRH CSF3 CX3CL1 CXCL12 CXCL8 DHH DLK1 DLL1 DLL4 EDA EDN1 EDN2 EDN3 EFNA2 EFNA5 EFNB1 EFNB2 EGF EPGN EREG ESAM F2 FGF1 FGF10 FGF18 FGF2 FGF20 FGF22 FGF23 FGF3 FGF4 FGF5 FGF6 FGF8 FGF9 FN1 FSHB GAL GAS6 GCG GDNF GHRH GHRL GRN GRP GZMA HBEGF HCRT HGF HLA-DMA HSPG2 IAPP IGF1 IGF2 IHH IL16 IL34 IL4 ITGB2 JAG1 JAG2 JAM2 JAM3 KNG1 LAMA1 LAMA2 LAMA4 LAMB1 LAMB2 LAMB3 LAMC1 LRRC4C MDK MPZL1 NAMPT NCAM1 NECTIN1 NECTIN3 NEGR1 NGF NMB NMU NPB NPFF NPS NPVF NPW NPY NRG1 NRG2 NRG3 NRG4 NRTN NRXN1 NTF3 NTS OSTN OXT PDCD1LG2 PDGFA PDGFB PDGFD PDYN PENK PMCH POMC PROK1 PROK2 PROS1 PTH PTHLH PTN PTPRC PTPRM SCT SELE SEMA3C SEMA3E SEMA4D SEMA4G SEMA5A SEMA5B SEMA6A SEMA6D SEMA7A SHH SST TGFA THBS1 THBS2 THBS4 TNC TNFSF10 TNFSF11 TNFSF15 TNFSF8 TNN TNR TRH TSHB UCN3 UTS2B VIP VSIR WNT11 WNT5A WNT5B
Column: develop-152-204350-TableS1.xlsx-ao_mz_interaction_1_receptor-Unnamed_2; develop-152-204350-TableS1.xlsx-ao_ap_interaction_1_receptor-Unnamed_2

Genes (220): ADCYAP1 ADIPOQ ADM AGRN AGT ALCAM ANGPT1 ANGPT2 ANGPTL2 ANGPTL4 APELA APP AREG ARTN BDNF BTC C4A CADM1 CADM3 CALCA CCK CCL1 CCL19 CCL20 CCL26 CCL4 CCL5 CD274 CD40LG CD46 CD6 CD80 CD86 CD99 CDH1 CDH15 CDH2 CDH4 CDH5 CGA CLDN11 CNTN1 CNTN2 COL1A2 COL4A1 COL4A2 COL4A3 COL4A5 COL4A6 COL6A1 COL6A2 COL6A3 COL9A1 COL9A2 COL9A3 COMP CRH CSF1 CSF3 CXCL12 CXCL8 DHH DLK1 DLL1 DLL4 DSC2 EDA EDN1 EDN2 EDN3 EFNA2 EFNA5 EFNB1 EFNB2 EGF EPGN EREG ESAM F2 FGF1 FGF10 FGF16 FGF18 FGF2 FGF20 FGF22 FGF23 FGF3 FGF4 FGF5 FGF6 FGF7 FGF8 FGF9 FN1 FSHB GAL GAS6 GCG GDF15 GDNF GHRL GRN GRP GUCA2A GZMA HBEGF HCRT HGF HLA-DMA HSPG2 IAPP IGF1 IGF2 IHH IL16 IL1B IL34 ITGB2 JAG1 JAG2 JAM2 JAM3 KNG1 LAMA1 LAMA2 LAMA4 LAMA5 LAMB1 LAMB2 LAMB3 LAMC1 LRRC4C MDK MIF MPZL1 NAMPT NCAM1 NECTIN1 NECTIN3 NEGR1 NGF NMB NMU NPB NPS NPVF NPW NPY NRG1 NRG2 NRG3 NRG4 NRTN NRXN1 NTF3 NTS OCLN OSTN OXT PDCD1LG2 PDGFA PDGFB PDGFD PDYN PENK PMCH POMC PRL PROK1 PROK2 PROS1 PSAP PTH PTHLH PTN PTPRC PTPRM RARRES2 RLN3 SELE SEMA3C SEMA3E SEMA4D SEMA4G SEMA5A SEMA5B SEMA6A SEMA6B SEMA6D SEMA7A SHH SLURP1 SPP1 SST TAC1 TGFA THBS1 THBS2 THBS4 THPO TNC TNFSF10 TNFSF11 TNFSF15 TNFSF8 TNN TNR TNXB TRH TSHB UCN3 UTS2 UTS2B VIP VSIR WNT11 WNT5A WNT5B XCL2
Column: develop-152-204350-TableS1.xlsx-ao_mz_interaction_1_receptor-Unnamed_3; develop-152-204350-TableS1.xlsx-ao_ap_interaction_1_receptor-Unnamed_3

Genes (206): ACKR2 ACKR3 ACKR4 ADIPOR2 ALCAM APLNR BDKRB1 BDKRB2 C3AR1 CADM1 CADM3 CALCR CALCRL CCKAR CCKBR CCR4 CCR5 CCR6 CCR7 CD226 CD274 CD28 CD40 CD44 CD47 CD74 CD99 CD99L2 CDH1 CDH11 CDH15 CDH2 CDH4 CDH5 CHRNA1 CHRNA10 CHRNA2 CHRNA3 CHRNA4 CHRNA5 CHRNA6 CHRNA9 CHRNB2 CHRNB3 CHRNB4 CHRND CHRNG CLDN11 CMKLR1 CMKLR2 CNTN2 CRHR2 CSF1R CSF3R CTLA4 CX3CR1 CXCR1 CXCR4 DAG1 DSG1 DSG2 EDA2R EDNRA EDNRB EGFR EPHA1 EPHA2 EPHA3 EPHA4 EPHA5 EPHA7 EPHA8 EPHB1 EPHB2 EPHB3 ERBB3 ERBB4 ESAM F2R F2RL1 F2RL2 F2RL3 FGFR1 FGFR2 FGFR3 FGFR4 FSHR FZD1 FZD2 FZD3 FZD4 FZD5 FZD6 FZD7 FZD8 FZD9 GALR1 GCGR GFRA1 GFRA2 GFRA3 GHRHR GHSR GLG1 GLP1R GLP2R GPR37L1 GPR83 GRPR GUCY2C HCRTR2 IGF1R IGF2R IGSF11 IL1R2 INSR JAG1 JAM2 JAM3 MC2R MC3R MC4R MC5R MCAM MCHR1 MERTK MET MPL MPZL1 MRC1 NCAM1 NCAM2 NECTIN1 NECTIN3 NEGR1 NGFR NLGN3 NMBR NMUR1 NMUR2 NOTCH1 NOTCH2 NPBWR1 NPFFR1 NPFFR2 NPR3 NPSR1 NPY1R NPY2R NPY5R NRCAM NTNG1 NTRK1 NTRK2 NTRK3 NTSR1 NUCLEOLIN OPRK1 OPRL1 OPRM1 OXTR PARD3 PDGFRB PLXNA1 PLXNA2 PLXNA4 PLXNB1 PLXNB2 PLXNC1 PLXND1 PRLR PROKR2 PTCH1 PTCH2 PTH1R PTPRM PTPRZ1 RXFP1 RXFP3 SCTR SDC1 SDC2 SDC3 SDC4 SORT1 SSTR1 SSTR2 SSTR3 SSTR4 SSTR5 SV2B SV2C TACR2 TEK TGFBR2 TLR4 TNFRSF11A TNFRSF11B TNFRSF8 TRHR TSHR TYRO3 UTS2R VIPR1 VIPR2 XCR1
Column: develop-152-204350-TableS1.xlsx-ao_mz_interaction_1_receptor-Unnamed_6; develop-152-204350-TableS1.xlsx-ao_ap_interaction_1_receptor-Unnamed_6

Genes (223): ACKR2 ACKR3 ACKR4 ADCYAP1R1 ADIPOR2 ALCAM ALK APLNR BDKRB1 BDKRB2 C3AR1 CADM1 CADM3 CALCR CALCRL CCKAR CCKBR CCR4 CCR5 CCR6 CCR7 CD226 CD274 CD28 CD36 CD4 CD40 CD44 CD47 CD6 CD74 CD99 CD99L2 CDH1 CDH11 CDH15 CDH2 CDH4 CDH5 CHRNA1 CHRNA10 CHRNA2 CHRNA3 CHRNA4 CHRNA5 CHRNA6 CHRNA7 CHRNA9 CHRNB2 CHRNB3 CHRNB4 CHRND CHRNG CLDN11 CMKLR1 CMKLR2 CNTN2 CRHR2 CSF1R CSF3R CTLA4 CX3CR1 CXCR2 CXCR4 DAG1 DSG1 DSG2 EDA2R EDAR EDNRA EDNRB EGFR EPHA1 EPHA2 EPHA3 EPHA4 EPHA5 EPHA7 EPHA8 EPHB1 EPHB2 EPHB3 ERBB3 ERBB4 ESAM F2R F2RL1 F2RL2 F2RL3 FGFR1 FGFR2 FGFR3 FGFR4 FSHR FZD1 FZD2 FZD3 FZD4 FZD5 FZD6 FZD7 FZD8 FZD9 GALR1 GCGR GFRA1 GFRA2 GFRA3 GHRHR GHSR GLG1 GLP1R GLP2R GPR37 GPR37L1 GPR83 GRPR GUCY2C HCRTR2 IGF1R IGF2R IGSF11 IL1R2 IL4R INSR JAG1 JAM2 JAM3 MAS1 MC2R MC3R MC4R MC5R MCAM MCHR1 MERTK MET MPL MPZL1 MRC1 NCAM1 NCAM2 NECTIN1 NECTIN3 NEGR1 NGFR NLGN1 NLGN3 NMBR NMUR1 NMUR2 NOTCH1 NOTCH2 NPBWR1 NPFFR1 NPFFR2 NPR3 NPSR1 NPY1R NPY2R NPY4R NPY5R NRCAM NTNG1 NTRK1 NTRK2 NTRK3 NTSR1 NUCLEOLIN OCLN OPRD1 OPRK1 OPRL1 OPRM1 OXTR PARD3 PDCD1 PDGFRB PLXNA1 PLXNA2 PLXNA4 PLXNB1 PLXNB2 PLXNC1 PLXND1 PRLR PTCH1 PTCH2 PTH1R PTPRM PTPRZ1 RXFP1 RXFP3 SCTR SDC1 SDC2 SDC3 SDC4 SORT1 SSTR1 SSTR2 SSTR3 SSTR4 SSTR5 SV2B SV2C TACR1 TACR2 TEK TGFBR2 TLR4 TNFRSF10B TNFRSF11A TNFRSF11B TNFRSF25 TNFRSF8 TRHR TSHR TYRO3 UTS2R VIPR1 VIPR2 XCR1
Column: develop-152-204350-TableS1.xlsx-ao_mz_interaction_1_receptor-Unnamed_7; develop-152-204350-TableS1.xlsx-ao_ap_interaction_1_receptor-Unnamed_7

Genes (23): BMP10 CDH1 CHAD CSPG4 EGF F11R FN1 IBSP IGF1 IL10 IL17A IL1A IL2 IL4 IL6 LIFR MIF MSTN NODAL RELN SPP1 THBS1 VTN
Column: develop-152-204350-TableS1.xlsx-ao_mz_interaction_2_receptor-Ligand; develop-152-204350-TableS1.xlsx-ao_ap_interaction_2_receptor-Ligand

Genes (100): ANGPTL1 AREG BMP10 BMP15 BMP2 BMP4 BMP5 BMP6 BMP7 BTC CDH1 CHAD CNTF COL1A2 COL4A1 COL4A2 COL4A3 COL4A5 COL4A6 COL6A1 COL6A2 COL6A3 COL9A1 COL9A2 COL9A3 COMP CSPG4 EGF EREG FN1 GDF10 GDF2 GDF3 GDF5 GDF6 GDF9 HBEGF IBSP IFNG IFNK IGF1 IGF2 IL12B IL17C IL18 IL19 IL21 IL4 IL6 IL7 INHBA INHBB ITGA4 ITGA9 JAM2 LAMA1 LAMA2 LAMA4 LAMB1 LAMB2 LAMB3 LAMC1 LIF MDK MSTN NFASC NRG1 NRG2 NRG3 NRG4 POSTN RELN SEMA3A SEMA3B SEMA3C SEMA3D SEMA3F SEMA3G SEMA6D SEMA7A TGFA TGFB3 THBS1 THBS2 THBS4 TNC TNN TNR VTN WNT16 WNT2 WNT3 WNT3A WNT4 WNT6 WNT7A WNT7B WNT8B WNT9A WNT9B
Column: develop-152-204350-TableS1.xlsx-ao_mz_interaction_2_receptor-Unnamed_2; develop-152-204350-TableS1.xlsx-ao_ap_interaction_2_receptor-Unnamed_2

Genes (109): ANGPTL1 AREG BMP10 BMP15 BMP2 BMP4 BMP5 BMP6 BMP7 BMP8B BTC CDH1 CHAD CNTF COL1A2 COL4A1 COL4A2 COL4A3 COL4A5 COL4A6 COL6A1 COL6A2 COL6A3 COL9A1 COL9A2 COL9A3 COMP CSPG4 EGF EREG FN1 GDF1 GDF10 GDF2 GDF5 GDF6 GDF9 HBEGF IBSP IFNA6 IFNG IGF1 IGF2 IL12B IL17C IL18 IL19 IL1B IL21 IL6 INHBA INHBB ITGA4 ITGA9 JAM2 LAMA1 LAMA2 LAMA4 LAMA5 LAMB1 LAMB2 LAMB3 LAMC1 LIF MDK MIF MSTN NFASC NODAL NRG1 NRG2 NRG3 NRG4 POSTN RELN SEMA3A SEMA3B SEMA3C SEMA3D SEMA3F SEMA3G SEMA6D SEMA7A SPP1 TGFA TGFB2 TGFB3 THBS1 THBS2 THBS4 TNC TNN TNR TNXB VTN WNT10A WNT16 WNT2 WNT2B WNT3 WNT3A WNT4 WNT6 WNT7A WNT7B WNT8A WNT8B WNT9A WNT9B
Column: develop-152-204350-TableS1.xlsx-ao_mz_interaction_2_receptor-Unnamed_3

Genes (42): ACVR1 ACVR1B ACVR1C ACVRL1 BMPR1A BMPR1B CD74 CNTFR CNTN1 EGFR ERBB2 FZD1 FZD2 FZD3 FZD4 FZD5 FZD6 FZD7 FZD8 FZD9 IFNAR1 IFNGR1 IL17RA IL18R1 IL20RA IL21R IL6R IL7R ITGA1 ITGA11 ITGA2 ITGA3 ITGA4 ITGA6 ITGA8 ITGA9 ITGAV ITGB1 LIFR NRP1 NRP2 PLXNA1
Column: develop-152-204350-TableS1.xlsx-ao_mz_interaction_2_receptor-Unnamed_6; develop-152-204350-TableS1.xlsx-ao_ap_interaction_2_receptor-Unnamed_6

Genes (45): ACVR1 ACVR1B ACVR1C ACVRL1 BMPR1A BMPR1B CD74 CNTFR CNTN1 EGFR ERBB2 FZD1 FZD2 FZD3 FZD4 FZD5 FZD6 FZD7 FZD8 FZD9 IFNAR1 IFNGR1 IL12RB1 IL17RA IL18R1 IL20RA IL21R IL4R IL6R IL7R ITGA1 ITGA11 ITGA2 ITGA3 ITGA4 ITGA6 ITGA8 ITGA9 ITGAV ITGB1 LIFR NRP1 NRP2 PLXNA1 TGFBR1
Column: develop-152-204350-TableS1.xlsx-ao_mz_interaction_2_receptor-Unnamed_7; develop-152-204350-TableS1.xlsx-ao_ap_interaction_2_receptor-Unnamed_7

Genes (37): ACVR2A ACVR2B BMPR2 CD44 CNTNAP1 CXCR1 CXCR4 ERBB2 ERBB3 ERBB4 IFNAR2 IFNGR2 IL12RB2 IL13RA1 IL13RA2 IL18RAP IL1RAP IL20RB IL2RG IL6ST ITGA1 ITGB1 ITGB4 ITGB5 ITGB6 ITGB8 KDR LIFR LRP5 LRP6 NRP2 PLXNA1 PLXNA2 PLXNA4 TGFBR2 TREM2 VCAM1
Column: develop-152-204350-TableS1.xlsx-ao_mz_interaction_2_receptor-Unnamed_10

Genes (39): ACVR2A ACVR2B BMPR2 CD44 CNTNAP1 CXCR2 CXCR4 ERBB2 ERBB3 ERBB4 IFNAR2 IFNGR2 IL12RB2 IL13RA1 IL13RA2 IL17RE IL18RAP IL1RAP IL20RB IL2RG IL6ST ITGA1 ITGB1 ITGB4 ITGB5 ITGB6 ITGB8 KDR LIFR LRP5 LRP6 NRP2 PLXNA1 PLXNA2 PLXNA4 TGFBR1 TGFBR2 TREM2 VCAM1
Column: develop-152-204350-TableS1.xlsx-ao_mz_interaction_2_receptor-Unnamed_11

Genes (108): ANGPTL1 AREG BMP10 BMP15 BMP2 BMP4 BMP5 BMP6 BMP7 BMP8B BTC CDH1 CHAD CNTF COL1A2 COL4A1 COL4A2 COL4A3 COL4A5 COL4A6 COL6A1 COL6A2 COL6A3 COL9A1 COL9A2 COL9A3 COMP CSPG4 EGF EREG FN1 GDF1 GDF10 GDF2 GDF5 GDF6 GDF9 HBEGF IBSP IFNA6 IFNG IGF1 IGF2 IL12B IL17C IL18 IL19 IL21 IL6 INHBA INHBB ITGA4 ITGA9 JAM2 LAMA1 LAMA2 LAMA4 LAMA5 LAMB1 LAMB2 LAMB3 LAMC1 LIF MDK MIF MSTN NFASC NODAL NRG1 NRG2 NRG3 NRG4 POSTN RELN SEMA3A SEMA3B SEMA3C SEMA3D SEMA3F SEMA3G SEMA6D SEMA7A SPP1 TGFA TGFB2 TGFB3 THBS1 THBS2 THBS4 TNC TNN TNR TNXB VTN WNT10A WNT16 WNT2 WNT2B WNT3 WNT3A WNT4 WNT6 WNT7A WNT7B WNT8A WNT8B WNT9A WNT9B
Column: develop-152-204350-TableS1.xlsx-ao_ap_interaction_2_receptor-Unnamed_3

Genes (36): ACVR2A ACVR2B BMPR2 CD44 CNTNAP1 CXCR1 CXCR4 ERBB2 ERBB3 ERBB4 IFNAR2 IFNGR2 IL12RB2 IL13RA1 IL13RA2 IL18RAP IL20RB IL2RG IL6ST ITGA1 ITGB1 ITGB4 ITGB5 ITGB6 ITGB8 KDR LIFR LRP5 LRP6 NRP2 PLXNA1 PLXNA2 PLXNA4 TGFBR2 TREM2 VCAM1
Column: develop-152-204350-TableS1.xlsx-ao_ap_interaction_2_receptor-Unnamed_10

Genes (38): ACVR2A ACVR2B BMPR2 CD44 CNTNAP1 CXCR2 CXCR4 ERBB2 ERBB3 ERBB4 IFNAR2 IFNGR2 IL12RB2 IL13RA1 IL13RA2 IL17RE IL18RAP IL20RB IL2RG IL6ST ITGA1 ITGB1 ITGB4 ITGB5 ITGB6 ITGB8 KDR LIFR LRP5 LRP6 NRP2 PLXNA1 PLXNA2 PLXNA4 TGFBR1 TGFBR2 TREM2 VCAM1
Column: develop-152-204350-TableS1.xlsx-ao_ap_interaction_2_receptor-Unnamed_11

Paper: PMC11829775
